Paper: PMC8172194
Source: Rummagene, which extracts columns of genes from supplementary tables. Genes are given as human symbols even where the study used another organism, and not in the table's order.

Column: MGG3-9-e1657-s001.doc-1-GN
Caption: For detailed methodology see Appendix **S1**  Supplementary Material  Click here for additional data file
Genes (9): CMYA5, CTC1, GON4L, HDAC11, KIN, MUC19, PHF5A, SMG6, VWA7

Column: MGG3-9-e1657-s001.doc-2-GN
Caption: For detailed methodology see Appendix **S1**  Supplementary Material  Click here for additional data file
Genes (34): ADGRV1, AHNAK, AKAP12, BEND2, CDKL5, CELSR1, CHST13, CYP26B1, ERICH3, GAB3, KIAA1217, KIAA2012, L1CAM, MUC16, OGDH, PDHA1, PFKFB1, PHKA1, PLXNA3, PLXNB3, PNPLA7, PTPRS, RRAGB, RSPH6A, RTL9, SLC4A4, STARD8, TBXAS1, TTN, TTYH1, VLDLR, XIRP2, ZNF665, ZNF75D
